Paper: PMC4867192
Gene lists read by software from the paper's tables and supplementary files (Rummagene). Names were converted to human gene symbols, whatever the organism studied; row order is not kept.

Column: v1.xml-Table_1-Seizureonsetzone
Genes (5): TPO, TDO2, TBXT, OCA2, TRIM39
